Paper: PMC13810966
Gene lists read by software from the paper's tables and supplementary files (Rummagene). Names were converted to human gene symbols, whatever the organism studied; row order is not kept.

Column: v1.xml-Table_1-Targets
Genes (22): APC BAP1 CBX4 CRKL EIF4G2 KRAS LRP6 MFSD2A MUC15 NRG1 PTEN RAB10 RAF1 SMAD2 SMAD3 SMAD4 SMAD7 SPRY2 SRPK1 SVEP1 TGFBR1 ZEB1
